Gene lists read by software from the paper's tables and supplementary files (Rummagene). Names were converted to human gene symbols, whatever the organism studied; row order is not kept.

Genes (17): AK1 CASP10 CHIT1 CRIPTO FOXO3 GCG GHRL GPA33 KLK1 NPPB PDCD6 PNLIPRP2 PTPN1 PVALB SESTD1 SIGLEC5 TCL1B
Column: 125_2024_Article_6160.nxml-Table_3-Unnamed_0

Genes (18): CD177 DIABLO FOLR3 GHRL GOPC HAO1 KIR3DL1 LAT2 MESD NCK2 NPTN PDLIM7 RHOC SORD STAT5B SULT1A1 SULT2A1 TCL1A
Column: 125_2024_Article_6160.nxml-Table_3-Unnamed_4

Genes (18): DSG4 EPCAM FCGR2A FOLR3 GH1 GH2 GUSB IL5 KLB NPM1 OXT PAEP PDGFB PM20D1 PNLIPRP2 SPARC SPINK4 TSHB
Column: 125_2024_Article_6160.nxml-Table_3-Unnamed_8

Paper: PMC11343844
